Paper: PMC12700046
Source: Rummagene, which extracts columns of genes from supplementary tables. Genes are given as human symbols even where the study used another organism, and not in the table's order.

Column: MNFR-69-e70299.nxml-TABLE_1-Transcription_factor
Genes (38): REL, IRF9, XBP1, NRF1, PML, MEF2C, RELA, MYB, SMAD4, YY1, MYC, RXRA, SMAD3, TCF7L2, KLF4, CREB1, ARNT, CREM, TP53, PPARG, ATF4, STAT3, EGR1, AHR, SP1, NFYA, NFIL3, ELK4, EZH2, ESR1, NFKB1, E2F1, REPIN1, CEBPD, FOXO4, HIPK2, PLAU, PPARA
